Paper: PMC11112958
Gene lists read by software from the paper's tables and supplementary files (Rummagene). Names were converted to human gene symbols, whatever the organism studied; row order is not kept.

Column: 13059_2024_3284_MOESM3_ESM.xlsx-Human_colon-GCG
Genes (84): ARPC3 ATP5F1E ATP5MC2 BTF3 CD63 CHCHD2 CLCA4 CLIC1 COX4I1 COX5A COX5B COX6A1 COX6B1 COX6C COX7A2 COX7C CST3 DSTN EEF1G EEF2 FAU FCGBP GNAS GUCA2A ITM2B ITM2C MT-ATP6 MT-CO1 MT-CO2 MT-CO3 MT-CYB MT-ND1 MT-ND2 MT-ND3 MT-ND4 NACA NDUFA11 NDUFB11 NDUFS5 PABPC1 PDLIM1 PFDN5 PIGR PPDPF RPL18 RPL19 RPL22 RPL23A RPL27 RPL27A RPL30 RPL34 RPL35 RPL35A RPL36 RPL36A RPL36AL RPL37 RPL37A RPL39 RPLP2 RPS15 RPS21 RPS25 RPS26 RPS27 RPS27A RPS28 RPS29 RPS5 SERF2 SLC25A6 SLC26A3 SSR4 SUMO2 TFF3 TMBIM6 TMEM238 TPT1 UBA52 UQCR10 UQCRB UQCRH ZG16

Column: 13059_2024_3284_MOESM3_ESM.xlsx-Human_ileum-GCG
Genes (40): ADIRF ALDOB ANPEP APOA1 APOA4 APOC3 CLCA1 DEFA5 DEFA6 FABP1 FABP6 FCGBP GUCA2A MT-ATP6 MT-CO1 MT-CO2 MT-CO3 MT-CYB MT-ND4 MT-ND5 NTS PHGR1 RBP2 REG1A REG1B REG3A REG4 RPL13 RPL21 RPL41 RPLP1 RPLP2 SELENOP SERF2 SMIM22 SMIM24 SPINK4 TFF3 TOMM7 ZG16

Column: 13059_2024_3284_MOESM3_ESM.xlsx-Human_liver-GCG
Genes (211): ACTB AFP AHSG AHSP ALAS2 ALB AMBP ANP32B AP2M1 AP2S1 APOA1 APOA2 APOC1 ARL6IP4 ARPC3 ATP1B3 ATP5F1E ATP5MC2 ATP5MF ATP5MG ATP5MJ ATP5PF ATP6V1G1 B2M BLVRB BRK1 BTF3 C11orf58 CALM2 CALM3 CCNB1 CCNI CENPF CHCHD2 CIRBP CLIC1 COMMD6 COPE COX4I1 COX5B COX6A1 COX6B1 COX6C COX7B COX7C COX8A COXFA4 CUTA DEK DLK1 DRAP1 EDF1 EEF1A1 EEF1D EEF2 EID1 EIF1 EIF3D EIF3E EIF3F EIF3G EIF3H EIF3J EIF3L EIF3M EIF4A2 EIF4H ELOB FAM178B FAU FKBP8 FOS FTH1 FTL FXYD5 GABARAPL2 GNG5 GYPA GYPB GYPC H3-3A H3-3B H4C3 HADHA HBA1 HBA2 HBB HBG1 HBG2 HBM HBZ HINT1 HMGA1 HMGB2 HMGN1 HMGN2 HNRNPC HNRNPK IGF2 LAMTOR4 LAMTOR5 MKI67 MORF4L1 MT-CO1 MT-ND3 MT-ND4 MT1G MT1H MT2A MYC MYL12B MYL6 NACA NBEAL1 NDUFA3 NDUFA6 NDUFS5 NEDD8 NOP53 OAZ1 OST4 PABPC1 PCBP2 PCLAF PDCD10 PFDN5 POLR2L PPP1CA PRDX2 PRDX5 PRDX6 PSMA1 PTMA RAB11A RACK1 RBBP4 RBM39 RBX1 RHOA ROMO1 RPL17 RPL18 RPL21 RPL23 RPL24 RPL28 RPL31 RPL35A RPL36A RPL36AL RPL38 RPL39 RPL7 RPS10 RPS11 RPS14 RPS25 RPS27 RPS27L RSL24D1 RSRC2 RTRAF SAP18 SARAF SEC61G SEC62 SELENBP1 SERF2 SERP1 SERPINA1 SH3BGRL SKP1 SLC25A3 SLC25A37 SLC4A1 SNRPD2 SNX3 SRP14 SRP9 SRSF4 SSR2 ST13 STMP1 SUB1 SUMO1 SUMO2 TBCA TCEA1 TKT TMEM256 TMEM258 TMEM59 TMSB4X TOMM20 TOMM7 TOP2A TPT1 TUBB TXN UBA52 UBE2C UBE2D2 UBE2D3 UBL5 UBXN1 UFC1 UQCR10 UQCRB UQCRH WDR83OS YWHAE

Column: 13059_2024_3284_MOESM3_ESM.xlsx-Human_lung-GCG
Genes (105): AKAP13 AREG ASAH1 ATP5F1E ATP5MC2 ATP5ME ATP5MG ATP5MJ ATP5MK BTF3 COMMD6 COX4I1 COX6B1 COX7A2 COX7C COX8A CSTB CTSH DBI DDX5 EDF1 EEF1A1 EEF1D ELOB FAU FTL H3-3B HINT1 HMGB1 MGST1 MT-CO1 MT-CO2 MT-ND3 MT-ND4L MT2A MYL6 NACA PABPC1 PFDN5 RACK1 RNASE1 RNF145 RPL10A RPL11 RPL13 RPL14 RPL18 RPL18A RPL19 RPL21 RPL22 RPL24 RPL26 RPL27 RPL28 RPL29 RPL30 RPL32 RPL34 RPL35 RPL35A RPL36 RPL36A RPL36AL RPL37 RPL38 RPL39 RPL4 RPL41 RPL7 RPL8 RPL9 RPS13 RPS14 RPS15 RPS15A RPS17 RPS20 RPS21 RPS24 RPS25 RPS26 RPS27A RPS28 RPS29 RPS3A RPS4X RPS5 RPS7 SERF2 SERPINA1 SFTPA1 SFTPA2 SFTPB SFTPC SLPI SNRPD2 SUMO2 TBCA TMA7 TOMM7 UBA52 UQCR11 UQCRB UQCRQ

Column: 13059_2024_3284_MOESM3_ESM.xlsx-Human_pituitary-GCG
Genes (14): ATAD2 DSG3 HBA1 HBA2 HBB HBG1 HBG2 HSPA6 LHB POMC RGS16 RNF149 TSHB VMO1

Column: 13059_2024_3284_MOESM3_ESM.xlsx-PBMC-GCG
Genes (173): ALDOA APRT ARHGDIB ARPC2 ARPC3 ATP5F1D ATP5F1E ATP5MC2 ATP5ME ATP5MG ATP6V0E1 ATP6V1G1 B2M BTF3 BTG1 CALM1 CCNI CD37 CD52 CD74 CFL1 CHCHD2 CIRBP CNBP COMMD6 CORO1A COX4I1 COX6B1 COX6C COX7C COXFA4 CYBA DDX5 EEF1D EEF2 EIF1 EIF4A2 ELOB EVL FAU FTH1 FTL GAPDH GMFG GPSM3 H3-3A H3-3B HINT1 HLA-B HLA-C HLA-DPA1 HLA-DRA HLA-DRB1 HLA-E HMGB1 HNRNPA1 HNRNPDL IL32 ITM2B LAPTM5 LGALS1 LIMD2 LYZ MT-ATP6 MT-CO1 MT-CO2 MT-CO3 MT-CYB MT-ND1 MT-ND2 MT-ND3 MT-ND4 MT-ND5 MYL12A MYL6 NACA NDUFA1 NOP53 OAZ1 OST4 PFDN5 PFN1 PNRC1 PPDPF PPIA PTMA RACK1 RHOA RPL13 RPL13A RPL14 RPL15 RPL17 RPL18 RPL18A RPL19 RPL21 RPL22 RPL23 RPL23A RPL24 RPL26 RPL27 RPL27A RPL28 RPL29 RPL3 RPL30 RPL32 RPL34 RPL35 RPL35A RPL36 RPL36AL RPL37 RPL37A RPL38 RPL39 RPL41 RPL5 RPL6 RPL7 RPL7A RPL8 RPLP2 RPS10 RPS11 RPS14 RPS15 RPS15A RPS16 RPS17 RPS20 RPS21 RPS24 RPS25 RPS26 RPS27 RPS27A RPS28 RPS29 RPS3 RPS3A RPS4Y1 RPS7 RPS9 S100A6 SARAF SERF2 SH3BGRL3 SKP1 SLC25A6 SNRPD2 SNX3 SOD1 SRP14 SRSF5 SSR2 SUMO2 TMA7 TMSB10 TMSB4X TOMM7 TPT1 TUBA1B UBA52 UBB UBC UBL5 UQCR11 UQCRB VAMP2 YBX1
